Gene lists read by software from the paper's tables and supplementary files (Rummagene). Names were converted to human gene symbols, whatever the organism studied; row order is not kept.

Genes (7): AGMO, AGTPBP1, ERICH3, KMT2C, NKAIN2, SCHIP1, TRPV2
Column: physiolgenomics.00117.2017.nxml--Gene
Caption: SNP showing significant association with BMI in the sex-stratified analysis with Fisher’s exact test (**Table 4**)  Fisher's exact test for sex and candidate SNPs showing significant association with BMI in the sex-stratified analysis in the discovery cohortERICH3additiveSCHIP1NKAIN2AGMOKMT2CAGTPBP1TRPV2

Paper: PMC5899233
